Paper: PMC11795590
Gene lists read by software from the paper's tables and supplementary files (Rummagene). Names were converted to human gene symbols, whatever the organism studied; row order is not kept.

Column: main.nxml-Table_4-Gene_Symbol
Genes (9): APOA4, JCHAIN, CALB1, CYP4B1, SLC16A1, CUBN, SLC5A8, CLC, IGLL1
